Paper: PMC6500153
Gene lists read by software from the paper's tables and supplementary files (Rummagene). Names were converted to human gene symbols, whatever the organism studied; row order is not kept.

Column: pnas.1818348116.sd01.xlsx-Spectrum_Count_Report_for_Crock-Unnamed_2
Genes (130): ACTB ACTC1 ACTR3B AHCY ALB APOA1 APOA2 APOC3 APP BASP1 BCAT1 C3 CALB1 CAT CCT6A CFB CFI CFL1 CKB CLIC1 CLU COL6A1 CPS1 CRABP1 CSE1L CUTA CYP2C9 DPYSL2 DRAXIN DSTN EEF1A1 EEF2 EIF5A ENAH ENO1 ENO2 EZR FASN FGA FSCN1 FSTL1 FUS GAPDH GC GLO1 GPC2 GPI GSTP1 H2AC4 H2BC3 HINFP HMGB1 HNRNPA2B1 HNRNPK HPX HSP90AA1 HSP90AB1 HSPA8 HSPD1 IGFBP2 IGFBP4 IGFBPL1 INS ITIH4 KHDRBS1 KNG1 KPNB1 KRT1 KRT10 LDHB LTF MAP1B MARCKS MARCKSL1 MSN NAP1L4 NCAN NEFH ORM1 PA2G4 PABPC1 PARK7 PDIA3 PFN1 PGAM1 PHGDH PKM PLTP PPIA PPP2R2A PRDX1 PRDX2 PSAT1 PSMB1 PTMA RAN RBP1 SCG3 SERPINA1 SERPINA3 SERPINC1 SERPINF2 SET SPARC STC2 SYCP3 TF TKT TPI1 TRH TSPAN14 TSSK4 TTR TUBA1A TUBA1C TUBB TUBB2B TUBB3 TXN UBA1 UGP2 VCP VIM XRCC5 XRCC6 YWHAB YWHAE YWHAG YWHAQ YWHAZ

Column: pnas.1818348116.sd01.xlsx-Spectrum_Count_Report_for_Crock-Unnamed_3
Genes (132): ACTB ACTC1 ACTR3B AHCY ALB AOX1 APOA1 APOA2 APOC3 APP BASP1 BCAT1 C3 CALB1 CAT CCT6A CFB CFI CFL1 CKB CLIC1 CLU COL6A1 CPS1 CRABP1 CSE1L CUTA CYP2C9 DPYSL2 DRAXIN DSTN EEF1A1 EEF2 EIF5A ENAH ENO1 ENO2 EZR FASN FGA FSCN1 FSTL1 FUS GAPDH GC GDI2 GLO1 GPC2 GPI GSTP1 H2AC4 H2BC3 HINFP HMGB1 HNRNPA2B1 HNRNPK HPX HSP90AA1 HSP90AB1 HSPA8 HSPD1 IGFBP2 IGFBP4 IGFBPL1 INS ITIH4 KHDRBS1 KNG1 KPNB1 KRT1 KRT10 KRT9 LDHB LTF MAP1B MARCKS MARCKSL1 MSN NAP1L4 NCAN NEFH ORM1 PA2G4 PABPC1 PARK7 PDIA3 PFN1 PGAM1 PHGDH PKM PLTP PPIA PPP2R2A PRDX1 PRDX2 PSAT1 PSMB1 PTMA RAN RBP1 SCG3 SERPINA1 SERPINC1 SERPINF2 SET SPARC STC2 SYCP3 TF TKT TPI1 TRH TSPAN14 TSSK4 TTR TUBA1A TUBA1C TUBB TUBB2B TUBB3 TXN UBA1 UGP2 VCP VIM XRCC5 XRCC6 YWHAB YWHAE YWHAG YWHAQ YWHAZ
